Paper: PMC8567043
Gene lists read by software from the paper's tables and supplementary files (Rummagene). Names were converted to human gene symbols, whatever the organism studied; row order is not kept.

Column: CTM2-11-e552-s003.xlsx-Sheet1-SYMBOL
Caption: was set as the significance threshold. The DEG list is attached in Supplementary Table **S3**  Table S3  Click here for additional data file
Genes (219): ABCB6, ADM, ADM2, AKR1B10, AKR1B15, AKR1C3, ALCAM, ALDH3A1, ANKRD29, ANKRD33, ASCL2, ASNS, ATAD2, ATOSB, B4GALT5, C1orf54, C4BPB, CCL20, CCNYL1, CCPG1, CDA, CDC45, CDC7, CDCA3, CDCA8, CDKN2B, CEACAM6, CENPU, CHAF1B, CHEK1, CHPF, CKAP4, CLIP4, CPEB4, CREB3L2, CROT, CTH, CXCL8, CYP4F11, DDC, DDIT3, DDIT4, DNAJB9, DNAJC12, DNAJC25, DSCC1, DUSP1, DUSP5, DUT, E2F2, EAF2, EDEM1, EID3, EIF2AK3, ELL2, ERLEC1, EZH2, FAM114A1, FEM1C, FGF9, FKBP11, FTH1, GABARAPL1, GADD45B, GCLM, GFPT1, GINS2, GJB4, GLMP, GLRX, GMPPA, GOLT1A, GPX3, GULP1, H2AC6, H4C8, HADH, HBP1, HERPUD1, HES1, HID1, HJURP, HKDC1, HPGD, HPRT1, HSPA5, HYOU1, IBTK, IFIT2, IFRD1, IGFBP2, IL20RB, INPP4B, IQGAP2, IRS2, ITPKA, JAG1, JMY, KCNK6, KCTD21, KLB, KLF4, KLF9, KLHL30, KPNA7, LARP6, LCN2, LIG1, LOXL4, LSMEM1, LURAP1L, MAPRE3, MCM2, MCM4, MCM6, MELK, MOCOS, MTBP, MUC20, MXD1, NAGK, NAMPT, NCAPG, NEB, NFIL3, NIBAN1, NR4A2, NTSR1, NUCB2, NUP210, NUPR1, NUSAP1, OSGIN1, OTULINL, PALLD, PANX2, PBK, PBX3, PCK2, PDIA5, PGM3, PHETA1, PINK1, PJA2, PLAC8, PLCG2, PLPP5, POGLUT3, POLE, POLM, PPP1R15A, PRSS23, RASD1, RAVER2, RBCK1, RBPMS2, REN, RGCC, RIT1, RMI2, RNASEH2A, RNF145, RRAGC, RRM1, RWDD2A, S100P, SAT1, SCEL, SEC11C, SEC24D, SEC61A1, SERPINA3, SERPINB8, SERPINE2, SESN1, SGK1, SKA1, SKP2, SLC16A3, SLC31A2, SLC33A1, SLC35G2, SLC38A6, SLC3A2, SLC7A11, SLC9A8, SMIM14, SNTB1, SOSTDC1, SPINK4, SPIRE1, SPNS2, SPP1, SPSB2, SQSTM1, SRPRB, SRXN1, SSUH2, STXBP6, SYT13, SYVN1, TBC1D15, TBC1D2, TICRR, TMEM140, TMEM154, TMEM92, TOP2A, TRIB3, TXNRD1, TYMS, UBE2J1, ULBP1, USP13, VRK1, WARS1, ZFAND2A, ZNF165, ZNF841
